Source: Rummagene, which extracts columns of genes from supplementary tables. Genes are given as human symbols even where the study used another organism, and not in the table's order.

Genes (12): IL2, CCL4, IL4, CCL5, CXCL1, IL10, IL5, IL13, CCL3, IL17A, IL3, IL9
Column: phy2-2-e12012.pdf-7-Cytokine

Paper: PMC4098740
